Source: Rummagene, which extracts columns of genes from supplementary tables. Genes are given as human symbols even where the study used another organism, and not in the table's order.

Genes (338): CSRNP2, TMLHE, MBOAT7, RPH3A, OTUD5, THEM6, PARPBP, HPS6, ANKLE2, PRMT5, R3HDM4, TOP1, CCNA1, MAP3K10, GRIA4, ZCCHC12, MUC6, CAMTA2, TEKT5, ATP2B3, FSIP1, ZFP3, NALF1, NXPH3, IDS, KLC2, SERINC3, SYS1, LY6E, GCHFR, GUCY1A2, KLHL13, RYR1, B9D1, PMM2, FGF14, CCDC157, LDAF1, PITPNM3, CRTC1, SLC35D4, RAB9B, PIP5KL1, FOXH1, DKC1, BIRC2, BBIP1, CDH13, LENG9, INCENP, RUSF1, UBE2G1, FAABTP, ENO2, EPB41L4B, FGD1, LIG3, GPR179, ERICH6B, CHORDC1, SNRPN, CLDN6, TMEM184B, ELK1, KIAA0513, NUDT14, SETBP1, CDK5R1, CSNK1G2, LRRC10B, HCN2, NOL4, NOMO3, SYNDIG1L, SLC2A11, RIOX1, PIP4P1, PPFIA2, ATP23, SLC38A1, PTRH2, ESRRA, C2CD2L, RRAD, SUMO3, ZDHHC22, RBM18, PDE2A, NUP88, GRIN1, NUDT11, RNF20, BAHD1, DAB2IP, CACUL1, HBE1, RAE1, PSMC1, TUBGCP2, DENR, ENTREP2, DNAAF2, KNDC1, SLC17A7, NUP50, KCNG2, KLHL26, ARL17A, PARG, PYGB, HSPA14, REPS2, WASHC2C, CDKL1, TRMT61A, BEX1, SVIP, SSTR1, DDX25, IFIT1, GSK3A, TPD52, POLRMT, EPOP, WDR7, NOVA1, CPEB1, SCRT2, ANO1, ZNF28, ZSWIM3, CYP27B1, LOC122526780, ALKBH5, CDH3, AARS1, NIN, PMEPA1, ZSCAN2, RAD51D, DCAF11, SFXN2, ZDHHC5, DBNDD1, G6PC3, ZNF667, TM9SF4, RTL1, CRB3, DNAJA1, VAPB, RASGEF1A, PRR14L, B4GALT6, AMN, GPI, FHOD3, USP12, MAPRE2, HAUS2, SEH1L, CDK17, DCLRE1A, AP2A2, GRIA3, NMT1, LRRC4B, NRXN2, GALNT8, DNAAF9, SLC7A6, AKAP1, SLC38A8, ZNF584, KCNH6, SAMM50, SLC9A6, GALT, KCNAB3, CABLES2, YIPF2, SIM2, UPK2, GGN, UBR7, MAP2K1, KLHL42, DRG2, FZR1, CUL2, DCLK1, DBF4B, TRO, TIMM10B, OCEL1, MAPKAP1, ARL2BP, ALG11, TRIM72, REXO1, TBC1D22A, MAFG, NPAS4, BTBD18, MOCS3, ZNF213, SLC43A2, UGCG, TADA2A, RAPGEF1, VAC14, RNF208, IGFBPL1, SRPRA, ERC1, ORC6, APOOL, FEN1, MAP7D2, ALG8, PEX26, MMP15, RTN2, OR2C1, EFNA2, CDC50B, RAB18, MTRFR, CIPC, RAC3, RNF34, TUBG1, MED9, RASGRP1, SLC7A1, BRCC3, EIF2S3, B4GAT1, ZSCAN1, TOLLIP, RPP25, ISM1, ATP1A3, MAP1LC3A, GLA, PWWP2B, NUDT10, CALHM1, IGFBP6, RDH13, FBXW5, PTGES2, PCCA, KATNAL1, GNG13, TBC1D3L, GPR68, MATK, UQCC1, AP3B2, INSM1, ENTPD6, SBNO1, BCL7A, RILP, ARPP19, ZNF628, GOLGA7B, PIK3R2, TDRD9, SHROOM2, SGSM2, LINGO1, INTS6, ZNF91, SIRAL2, RNF24, DGKE, PRMT8, ABAT, SYN1, RTL6, ZNF582, LTBP2, DOK4, NPTX1, C11orf68, TUBA1B, MAPK8IP1, FANCA, TIPE1, SF3B2, PANX2, TSHZ3, ASH2L, PJA1, GSPT2, GINS1, SMG8, KCNC1, ZNF134, PTPN20, UBL4A, CELF1, RAI1, SIX4, LMO1, RFK, HCN4, DHX40, SAMD10, TOMM40, PCP4, ATF5, ABCC1, ZCCHC18, EIF3C, CMTM4, LASP1, PSD, SSTR3, SH3KBP1, ENOX1, TCP10L, RGS9, FTSJ1, TNPO2, SHANK3, GDI1, GJD2, CASK, LCTL, NT5DC3, GLB1L2, SYP, DPCD, MSL3, FLRT2
Column: elife-70779-fig8-data2.xlsx-Raw_enrichment_results-Unnamed_328
Caption: of the adjusted p-value of each term. See also Figure 8—source data 1 and **Figure 8—source data 2**  Enrichment results of the genes in the consensus module (colored ‘turquoise’)

Genes (340): TP53AIP1, NPTN, ATL1, ATRN, TPSB2, KCNA1, DLG3, GLT8D2, KBTBD4, USP9Y, HOMER3, PARP11, RADX, CES3, TASP1, ADAM11, LSM14B, TMEM185A, SCAMP5, UBL4A, SYT5, TINCR, ZNF215, DNMT3B, PBX3, ZNF263, CCNA1, LBHD2, OPA3, CDC50B, ELK1, WNT5B, LIG4, UBL3, TUBGCP2, ZNF324B, CNNM1, CA4, ZNF239, B3GAT1, APC2, RUSF1, ZNF667, C15orf61, TAFA5, PRPH, WASHC2A, SHOC2, NECAB2, GCNT1, SBNO1, INCENP, AKAP1, MOCOS, CFAP20, PPP1R16A, ALOX12B, CCDC91, MTHFD1, ATP9A, HINFP, CX3CL1, PIP5K1C, SYT15B, TMEM132E, PELI3, DTX1, HDAC5, VPS33A, ATP23, TTC9B, YBX2, FBXL15, NMT2, TMEM186, EPX, RPTOR, PDCD2L, USP35, TIMM29, ZSCAN18, SPOP, FGF22, SIAH3, PTPN3, KLF16, CAPN12, AAGAB, FOXRED1, PRNP, MNT, CALB2, ZFP91, CKAP2, APAF1, SOCS7, RAD51, NUP88, CA7, GABRB3, TMEM272, BOLA2, MUC6, RNF208, SERP2, AMIGO2, ASPG, KRTAP5-8, CRTC1, ABHD8, CYSRT1, ZCCHC18, HOMER2, CORO2B, LHX6, GRIN3A, TMEM62, FSIP1, SEC23A, ZFR2, DEPDC5, ARK2C, GRIK5, GEMIN7, SLC37A4, TRUB1, PITPNM3, CDH22, MMP24, B3GNT4, PGRMC1, NANP, KISS1R, ZNF213, NTS, SPAG4, IPO4, NUDT11, GPR176, BTBD1, LBHD1, USP7, RTN4RL1, UNC79, TRIM66, TMEM106C, VSTM5, RABGAP1, BTBD2, IDH3A, ZNF551, PPRC1, TEX30, CALY, SLC37A1, ASGR1, AP2B1, FBXO27, HSPH1, HSDL1, HLCS, DOC2B, IRF2BPL, IMPA1, CACNG4, AKAP10, MYZAP, ACR, SPRY3, SLX9, DDX55, CCDC47, TBC1D25, PRMT7, ACOT8, WAC, ARHGEF17, GRIA4, CCKBR, RPS6KA3, TOM1L2, PTPRT, CALM1, MPP1, SPIRE2, CRYM, MSANTD4, ALKBH5, RASGRP2, GALC, SYN1, MAST1, PIP4K2B, ABCB9, METTL15, TOLLIP, PHF24, NSMCE3, DNM1, PHLDB3, ADORA2A, RPUSD4, TVP23B, ZNF675, HDIP1, LYNX1, PDK3, ARMCX1, ALKBH8, GAREM1, PACS1, RAB22A, NLRP2, BRSK2, AS3MT, ZNF711, PYGB, INPP5A, SUSD1, RAI1, CCDC106, SLC29A2, SYNJ1, VAPB, SPNS2, FGF14, TUBG2, ACOT4, KBTBD6, CNTNAP3, SYT7, TRHDE, SETX, SLC25A25, PLPPR3, SMARCA1, WNT3, SUPT16H, DUS1L, KIF20B, NTRK3, AQP7, KATNB1, TRIM9, PRMT1, ZNF468, IGF1, CDIN1, ZNG1F, RILP, MPHOSPH8, HSP90AA1, LENG9, AGAP4, ZNF473, ZFP28, ALG12, EIF1AD, TUBA8, LASP1NB, KIF3B, BAG5, FGF8, CCDC88C, RPAIN, FGF13, COCH, MAN1B1, CCNY, EPOP, CRIP2, ZNF267, DNAL4, GRIPAP1, GSE1, SYNDIG1, NEURL1, CALCOCO1, ABHD12B, LIPG, TMEM74B, LY6H, TCEA2, SEC14L4, CNKSR2, KCNQ2, SBF1, ZNF174, NOMO3, FRMPD4, ANKRD27, EIF3A, SERGEF, TVP23A, CLSTN3, USP51, RHOV, RAB3A, GSPT2, NGB, PPP1R3E, VAC14, MAGED4B, DUSP14, PARVB, PDZD4, SLC16A7, CCNDBP1, PPP1R3F, ACVR1B, ZCCHC12, GCAT, TUBB4A, GDPD1, KDM2B, CNIH2, NHS, SEPTIN6, NOTUM, TANGO6, ACBD4, SLC66A2, KLK5, INO80C, STAR, RAB39B, DGKZ, PORCN, RC3H2, GTSE1, FLT3, WFDC2, LILRB5, NUP50, KLHDC2, RMC1, ST8SIA3, RPS6KA4, G6PD, AREL1
Column: elife-70779-fig8-data2.xlsx-Raw_enrichment_results-Unnamed_329
Caption: of the adjusted p-value of each term. See also Figure 8—source data 1 and **Figure 8—source data 2**  Enrichment results of the genes in the consensus module (colored ‘turquoise’)

Genes (340): STRN3, PRDM15, TOLLIP, EIF5, ZMYM3, FAM156A, CD276, ASAH2B, PDE4C, BAIAP2, PITPNM2, SLC38A8, AQP3, TSC22D3, GARIN5A, MCTS2, ZNF470, PGRMC1, ZFY, ZSCAN29, CRABP1, MIEF2, NMT1, NRIP3, IQSEC3, GABRQ, ZNF324, DAGLA, SLC9A5, SLC10A5, VPS11, FAM117A, DDA1, MYO5B, NANP, USP22, HNRNPL, VCPKMT, ARL14EP, RRAD, ATRNL1, NETO2, ZBTB25, RRP1B, TSPOAP1, CYP24A1, GABRA5, KCNA5, STN1, CYB561, KBTBD6, OR13A1, UPB1, PIP4K2B, DGKH, SMARCA4, KLC2, DLG4, LY6E, NALF1, MOB2, TAB3, CSNK2A2, TMEM179, LRRN4CL, DEDD2, GID4, MTUS2, UTP14C, PRDM10, GRP, RBM18, SLC22A17, FARSA, CNNM2, TMEM106C, TEKT5, ST8SIA5, APBB1, RBFA, TNFSF9, PLK5, RHOXF1, TFE3, ZNF154, GNG7, DNMT3B, TSPYL2, APMAP, MOCOS, SUGP2, GOLGA8H, B4GAT1, RALGPS1, SUGT1, CHRM4, MYBBP1A, DLGAP4, TUBB4B, SAFB, AP2A1, ZNF630, NPAS4, INTS5, DDX54, SGSM2, C10orf95, ZSWIM3, NECAB3, ADARB1, PLXDC1, EFNA2, MTMR4, KBTBD3, C16orf95, TAMALIN, COL2A1, IKBKG, CST6, PNMA1, OPRL1, FASN, SPRN, LENG9, TMED8, TXNRD1, PANX1, ZNF248, MBTPS2, EEF2K, SYAP1, PLCXD1, GPRIN2, ARMCX2, RORA, TMTC1, OCRL, ZNF263, RAB9B, SS18L1, CES3, TMLHE, AP1S2, NUDT10, L1CAM, ZNF597, TDRD12, SLC25A15, SLC2A14, SUCLA2, SNN, DDX24, GNAS, RTL6, MEIS2, RGS9, ALOXE3, ADISSP, BRSK2, PLCB1, CLTC, TBC1D3L, LRFN1, SPATS2, IRS2, EIF2AK4, PRUNE2, LGMN, AP3D1, CCND2, FMNL1, NOLC1, IRGQ, EIF3L, DKC1, EFNB2, FAM180B, CDS2, STRBP, SKOR1, SLC23A2, ZNF181, RHOF, B3GLCT, BRSK1, DNAJB5, TMEM132A, BAG4, BTBD1, LRTM2, ZNF681, TXNDC16, RABGAP1, SMC2, TJP3, RAC3, TDRD9, ELK1, SEPTIN6, TMEM266, SMPD3, VPS18, CYSRT1, KLHL34, GRIN1, SPATA7, KIAA0753, USB1, BRCC3, EPOP, FAM171A1, CNTNAP1, DPP3, PHLPP2, TP53TG3D, NRXN2, PLD3, BCAS3, CHRNA7, NPM3, CALY, TAFA2, INIP, ANKS1B, KRABD5, TIRAP, PMM2, P2RX5, NIP7, ATP2B1, NLRP2, KNSTRN, TSC1, CCDC86, SLC16A7, IDS, FAM168A, ADAD2, EBP, NDUFAF5, EPS8L1, GOT1, ALG12, SLC33A2, ZNF845, CHM, NPIPA7, CALB2, RPA1, MAP4K2, ELMOD1, PRMT5, RASL10B, VAPB, NT5DC3, SPAG4, PALM, ASXL3, TM6SF1, TDP1, MAPK8, GSPT2, CIAPIN1, BSCL2, FHOD3, TCF25, DNAJC28, MSANTD4, NIN, MTHFD1, GRK5, ABCG4, NMRK2, DENR, ADRA2A, SACK1G, SRPRA, LIAT1, KCNB1, TRAF3, MOV10L1, RPRML, FBXO33, UBE2L5, DMWD, TTC39C, ECPAS, NARS2, CBX5, LASP1NB, HTR7, ACOT8, ARSG, RNF121, WDR13, ADGRA1, MAZ, SLC35E4, GOLGA2, RIC3, NEURL4, UBQLN2, HROB, SYNGR1, AZU1, DET1, STMN3, TGM1, EPN1, CHGA, LDHC, DDX55, TEDC1, RPAIN, TMEM191B, KLK10, TBC1D22A, SLC25A42, RDH13, ACYP1, PYCR3, ERVK3-1, GGNBP2, TTC7B, ZDHHC22, UBE2I, GCHFR, SYN3, MAP2K5, NKPD1, SHANK3, TIGD7, SNPH, SRSF6, SKA3, ATXN7L3B, PTGES2, RAD51D, UTY, RAI2
Column: elife-70779-fig8-data2.xlsx-Raw_enrichment_results-Unnamed_330
Caption: of the adjusted p-value of each term. See also Figure 8—source data 1 and **Figure 8—source data 2**  Enrichment results of the genes in the consensus module (colored ‘turquoise’)

Genes (340): VWCE, CEP170B, GNAS, ADNP2, SACK1G, SLX4, PTRH2, KPNB1, COG1, DNAJC25, PPP2R5B, LANCL3, SESN3, NIPSNAP3B, RTN4RL1, UTP14A, TRUB2, SYT5, CSNK1G2, ZFP90, ZNF267, DNMT3B, TIMM50, LRFN5, KNDC1, CCDC62, PORCN, SYP, ZNF33A, SLC68A1, PDXK, GNA11, ASPHD2, GID8, LMO1, APLP2, NUDT4, TM6SF1, LY6H, RNF152, NCAN, MNT, MOAP1, ZNG1E, CHAC1, SLC2A3, SCML2, AKAP11, ITGA3, ZBTB45, LRRC14, EDN3, LRFN1, ZDHHC24, RDH13, BCL7A, GLCE, RHOV, PANX2, CTIF, PTGES3L, CPEB3, NONO, NECAB3, CALM1, SLC37A1, LASP1, DIAPH2, DMKN, PWWP3B, MGAT3, RASGRP2, PVALEF, RABGAP1, DOK5, NGB, ASMTL, PFAS, ZNF229, EIF5, GLT8D2, BLOC1S3, ZSCAN18, AMBRA1, TBC1D25, ZNF410, TRMT6, TUBB4B, CACNG5, CIC, NR4A1, BEX5, ALKBH5, MYO15A, TMPRSS9, INCENP, ZNF726, EBP, TXNDC11, LAMP5, DDHD2, TRMT61A, KBTBD7, NUP50, LOC102724200, AKAP5, SIRPA, DNAJC24, FHOD3, FGF9, LARGE1, SPRY3, CABYR, ZNF174, ABCG4, DUSP8, PLCXD1, RNF113A, MOB2, BRSK2, GUCY1A2, ZNF623, KIRREL3, CHGA, ARHGEF7, VPS35, ZBTB25, ZNF521, ZNF25, RBBP7, TVP23A, MESP1, HPX, PCBP3, SLC16A8, RNF112, DNM1, HERC1, RNF26, GINS3, OR2C1, MACROD2, PPM1H, SLC12A6, ITFG1, MBD1, CNMD, RABGGTA, MAGED2, CES4A, EID3, SLC35F2, STS, ACE, SAMD15, TENM4, LOC122526780, HIPK4, CORO2B, BAIAP3, MMP15, ACBD4, NSDHL, ASB8, ACSL4, TMEM97, SLC2A6, MAP1LC3A, SPRN, PPP4R4, ZNG1F, RNF208, BUB1B, NOL6, VWA8, CDS2, CRHR1, ZNF473, POLR2C, FBXO31, ASPG, AP1G2, PPM1E, SLK, PELI3, ZP1, ACOT9, PPP1R1A, IPO7, KL, PEAK1, GPR137C, RASGRF1, NSMF, HSD11B2, VPS13A, BSCL2, MYPOP, PLPPR3, CLTCL1, LBHD1, CES3, KCNIP2, CACNA1C, C1GALT1C1, DKK1, IL11, PTGIS, RAB39B, PWWP3A, CDC25B, TMED6, GART, PHF20, NLRP2, AMER1, RAB6A, TIGAR, KATNAL1, ZBTB7A, LRRC4B, BLTP3B, ZNF821, TMLHE, ZNF667, EPS8L1, CYP1A1, GABRG3, NIPA2, PLXDC1, SBNO1, MBTPS2, CAMKK1, ESRRB, HAPSTR1, MATK, NUDT15, BAHD1, NDRG3, CDH24, RNF43, R3HDM4, ABCB9, C17orf107, MINDY3, CTSA, RPS6KA5, ZFP37, GFRA1, ARMC6, AASDHPPT, PYGB, DHRS11, HSD11B1L, NUDT11, SYT15, PHLPP2, LIG4, MAGED4B, SHANK3, CELF4, SSBP4, NLE1, VAMP1, MEAK7, RAD23A, ZFAND1, VCP, STRBP, INPP5F, CHUK, MED16, KCNH3, DNASE1L1, HSPH1, SLC29A2, PRR14L, L3MBTL1, MBTPS1, TRIM9, TAFA5, HAS1, ZSCAN22, ERC1, ZSCAN2, SLC35A2, ELOVL3, SMIM17, FASN, FOXK2, NOL4, PITPNM3, YBX2, CHRNA7, OSBPL8, VTI1A, SCARB1, STXBP1, TSPYL2, TNK1, DNAJC5, MAP1S, GAL3ST3, FNDC3A, FOXRED1, UPF3B, AP4S1, RITA1, DENND1A, MC1R, ZNF630, MCOLN1, CDR2, KIF3B, SPTY2D1, C1QTNF4, ERCC6, SPC24, CYP2E1, FAM171A2, GNG3, GPATCH1, VPS53, NPIPA9, COL2A1, PDE2A, CNIH2, CAPRIN2, INA, RASGRP1, PIP4K2B, PAK3, CD99L2, WASHC2C, MBOAT7, CACNB1, METTL2A, CDIPT, TUBGCP4, SPIN2B
Column: elife-70779-fig8-data2.xlsx-Raw_enrichment_results-Unnamed_331
Caption: of the adjusted p-value of each term. See also Figure 8—source data 1 and **Figure 8—source data 2**  Enrichment results of the genes in the consensus module (colored ‘turquoise’)

Genes (344): IRF2BPL, BMP4, GNG7, NRSN2, MAGED2, REPS2, LETM2, CPLX3, ALKBH5, BCAS4, ASMTL, DCC, KRT8, ZNF529, ENTREP2, PTPN5, PSMD7, C2CD4C, MTMR4, TRPC6, KCNC3, SPPL2C, FBXL20, RAI2, CDKL5, CSNK1G1, SPRY3, P4HA3, FANCM, SHC2, DENND5B, GGT7, WNT5B, PPP1R12C, PRDM10, EPS8L1, DEPDC5, TUNAR, POLR2A, ATP6V0D1, ZNF592, USB1, PPP1R3F, ZNF33B, INTS5, RNF26, TMC2, SPMIP5, IDH3A, GNG2, WDR13, KIF11, ZNF521, TIRAP, OGDHL, EBP, USP10, MLLT1, TOMM40, PTER, SNAP25, TRIM66, CELF5, SCG5, TP53RK, ZCCHC3, ZNF544, EXOC3L2, PANK2, FOXJ2, RADX, DGKH, TUBGCP2, HEXIM1, ADAMTS8, R3HDM4, GPRASP1, ZNF335, CSNK1D, TMX4, TERF2, RSL1D1, CCDC184, UBE2S, TRIM37, CDCA5, CELF4, RANGRF, SPTB, NPAS4, GPR68, PLXDC1, ACTR1A, WDR88, SELENOV, TOM1, PHKB, TRPC5, TMEM255A, ATCAY, VMA12, NDRG3, GSPT2, TP53BP1, SNX16, ATP2A3, ZNF33A, MINAR1, PCDH8, OTUD5, PTCHD1, ADSL, GRIA3, GLCE, SLC29A2, CDH3, TDRD9, ACE, CAMTA2, TUBA8, PLBD2, USP2, FOXD4, SYT5, DDX3Y, SRC, PTPN20, ATG13, ZNF821, CBARP, ARHGEF17, GEMIN4, ZSCAN2, SLC7A8, PRPF40B, LASP1, ENOX1, CDADC1, EIF2S3, RCN1, YJEFN3, CORO7, PLEKHA1, RAB40B, TXNDC16, PSMD3, ABCB9, GRIN2A, GINS1, LHX2, UBQLN2, TNFRSF11A, RAD23B, GABRQ, NLRC3, SEL1L, SPTBN4, PPP6R1, HSDL1, PDCD11, ACTR6, TBKBP1, KCNQ2, UNC79, FBXL14, DDX55, TXNRD1, ELL, KCNJ4, UNKL, ACACA, SBNO1, TP53TG3D, LRRN4CL, CACNG4, CTR9, ZFP28, FSIP1, RAP1GAP2, PAK3, NOVA2, JPH4, RAB3D, BSPRY, AGAP4, GNG10, TUBB3, LRRC10B, SEPTIN5, SGSM2, JPH3, PLCXD1, GSTO2, SAMD10, CFAP20, ZXDB, GNPNAT1, MOB2, LPCAT4, ZNF749, DCLRE1A, B3GLCT, VWA8, CLEC16A, ITFG2, CWF19L1, VSTM2B, ZNF658, MOCOS, PPP2R1A, SH2D3C, KRT86, TOX2, NRXN3, TTC9C, SAMD14, MRM1, DLG4, UNC13B, B3GNT4, LILRB5, RTL5, GUCY1A2, DYNLT3, DUSP8, TMEM145, PYCR3, NACC1, NSMF, DDX10, CTSF, CSTF2, FSCN2, TRIM3, TRMT61A, LSM14B, ARK2C, AHNAK2, ELMOD1, ZNF174, MEIOC, MYO5B, ARMH3, RNF41, CHAF1B, TUBB4B, MED31, BORCS8, ANKRD24, USP25, CEP170B, NECAB3, RPS6KA5, SRP54, OTOGL, SACS, SHROOM2, SCARB1, RUNDC1, FAM156A, SEZ6L2, PKNOX1, STS, B9D1, AR, ZNF707, STRBP, DENND1A, HS3ST2, PRSS3, LIN52, TMEM132A, MAB21L1, HSPH1, ORC6, APC2, ARHGAP36, IRS2, NR2E3, BMP2, PFKM, RTN4RL2, SYCE1, SLC47A1, PACS1, SLC35G6, PRPF19, SLC27A4, CFAP410, TLE4, ADAMTSL2, SOX1, MIEF2, DENND6B, RTF1, MED16, MOAP1, SCN4A, EDN3, AP2B1, HPS4, CTCF, GOLGA2, NOP9, BTBD2, APPBP2, DPP3, RHOXF1, GDI1, PNPLA7, MRPL42, TUBGCP5, ZNF835, PRR36, GCHFR, GOT2, SIRAL2, AHSA1, MAP1LC3A, FTSJ1, CDH2, VPS18, KCNN1, STAC2, AACS, FAM209B, SYT3, NDUFA9, AKAP5, IFFO1, GBF1, MAP4K2, ANKRD42, RAB37, CTSD, LOC122526780, DPY19L2, FNDC3A, ZWINT, SLC9A5, PNMA3, C12orf75, MESP2, PCSK2
Column: elife-70779-fig8-data2.xlsx-Raw_enrichment_results-Unnamed_332
Caption: of the adjusted p-value of each term. See also Figure 8—source data 1 and **Figure 8—source data 2**  Enrichment results of the genes in the consensus module (colored ‘turquoise’)

Genes (350): SYT7, NPAS4, ADAD2, BFSP1, IER2, SMG8, DACH1, MMP24OS, CDH7, SNN, TMEM223, ARSG, PLK5, C1QL3, RASD2, ACACA, CARMIL2, AKAP11, KRT18, AMN1, ZNF584, VPS51, ANKRD52, GPRASP2, SULF2, NOB1, ACR, DCX, NYNRIN, PPP1R3E, PCSK1N, UBE2R2, PHLDA2, SUMO3, CLEC16A, DNAAF2, PLEKHA2, ARFIP2, RTN3, NRIP3, TADA2A, NDEL1, KLC2, PNPLA7, SCAI, SLX4, PPP1R9B, UGCG, ATRNL1, UBE2G1, UBR7, SMARCA2, DNAJA4, CACNA1C, CIPC, GRIA3, FOXK2, TMEM59L, DENND1A, PDK3, CCDC88C, MBD2, SPTBN2, ARK2C, DISP2, PPP2R5B, BMS1, PITPNM2, CACNG5, JOSD1, RIC8A, THY1, CALY, SYT15, GSPT1, EID2B, BTBD3, GPR176, CACNB1, SCRT2, TEX29, DEF8, ALKBH8, SH3KBP1, GSKIP, SLC47A1, PARG, ADAM11, FRY, ASPG, RLIM, OPCML, BMP4, GLCE, PPP6R1, GDPD1, GLE1, TMEM191B, MED31, CDH22, PSD, CCDC92, SENP3, ARSL, SCML2, ARHGEF7, UBL4A, CSNK2A2, TTI1, C17orf100, SARM1, NRIP2, KIAA0513, VN1R1, MRTFA, ZMYND19, CDKN3, TSPAN7, JSRP1, R3HDM4, PELI3, RNF24, EIF4G2, KLHDC4, CCDC47, ZNG1C, MEGF8, ZDHHC5, TBC1D25, ELK3, ARL4D, C11orf87, TRUB2, ZNF623, CBARP, KCTD13, ASB8, BRI3BP, TMEM132A, SORD, OPRL1, DGKH, SORCS3, NRXN3, ZDHHC13, TCP11L1, GLG1, SYT15B, NUAK1, BAG5, ZNF14, HSD11B2, NOPCHAP1, NUDT10, ZFP3, SHROOM2, SACK1H, BEAN1, MAP1A, DHRS2, GDE1, LIN7A, ADAMTS5, SYTL2, ERCC2, ST6GALNAC6, UBQLN2, DCAF12L2, FAIM2, KRTAP5-1, HDIP1, NOP56, RAB22A, TSC22D3, USP2, SENP8, FRMD3, GGT7, FAM163B, ATP8A2, FBXL14, NALF2, SLC43A2, ZNG1E, HTR2C, DYRK1B, NLRP2, TIMM8A, ADPRHL1, FZR1, HIF1AN, NSMF, EXOC6, SACK1G, ASMTL, DET1, ZFY, TGFBR3L, BLCAP, HEXIM2, SPRING1, GPR137C, MBD1, PIF1, FITM2, CLPTM1, ARMC7, ESRRB, PPP5C, ZNF597, LSM14B, MAST3, GARIN5A, GPR68, SHANK1, U2AF1, TVP23B, APC2, RAB6A, KLHL1, XPOT, NSMCE3, NEUROD2, TMEM255A, GNPTAB, DCLK1, ZNF33B, YWHAH, PIANP, FHOD3, PLPPR2, MADCAM1, BCAS3, INSM2, TBCD, GALC, C19orf12, SLC35F2, LONP2, SERP2, RAB15, SS18L1, MESP1, KCTD1, BRSK1, SLC12A6, B4GALT6, FBXL20, ZNF610, ZNF774, CACNB3, ZNF618, LTBP4, TMEM132C, SNURF, KCNA5, TSPYL2, RHOV, CALHM1, N4BP1, KPNA3, TBC1D22A, PJA1, RAI2, ATP9A, DUSP8, KIRREL3, JAG2, NECAP1, PSMD7, MSL1, ZNF628, CSTPP1, ABITRAM, SHD, SHC2, MAPT, KCND1, EEF1A2, SYT5, LBHD1, KIF3B, SHANK3, ZNF382, ITPKA, ARVCF, EEF2, TANGO6, NRSN2, DNAJA3, ZNF592, ARNT2, RUSC2, MSL3, SLC25A23, MAP1LC3A, EARS2, RASL10B, STAC2, LRP3, DENR, YBX2, PDGFD, PEG3, HLCS, C10orf88, CDADC1, OTUB2, MNT, BSCL2, STK26, SFXN2, DIRAS1, ZDHHC24, MMP15, APLP2, CLCN7, KIF23, ISM1, KICS2, RALYL, ZXDB, SMIM17, AKAP10, FLRT2, PGM2L1, LHX2, DDX55, EBP, SP6, PNMA6F, CD6, P2RX5, ITFG1, ARHGDIA, EFNB3, PPRC1, TMSB4Y, SPRYD3, UBE2D1, CTIF, ACOT9, ULK3, PIM2, HSPA12A, XBP1, B3GLCT, TCEA2, GJD2, PARD6A
Column: elife-70779-fig8-data2.xlsx-Raw_enrichment_results-Unnamed_333
Caption: of the adjusted p-value of each term. See also Figure 8—source data 1 and **Figure 8—source data 2**  Enrichment results of the genes in the consensus module (colored ‘turquoise’)

Genes (347): RAE1, MAPK8, NUDT11, KIF12, KLK5, PARP6, LARGE1, SCAI, SMARCA1, ASGR1, RRP1B, VPS26B, RND1, KL, RAB27B, VLDLR, CAMKK1, ALG12, OPA3, RPP25, MBD2, CFAP20, PCSK1N, BTBD6, XIAP, C17orf100, ST8SIA5, CARMIL2, ATP6AP2, SCML2, PIP5K1B, CHRDL2, PGBDF, PPME1, CDH2, UNC79, GOLGA8H, SLC35A2, CACNG4, RNFT2, PPFIA2, ELMOD1, ZNF628, DPP3, SOHLH2, PIGS, ST13, TRIB3, DBH, PELI3, WDHD1, PLK5, KLHL26, ZNF772, CAPN1, PHLDB3, EIF2S1, PTGIS, LHX2, DAGLA, TRAP1, ACP2, AACS, OTUD5, WDR74, MSL3, DLEU7, PPIP5K1, SLC27A4, CACNA1B, GAREM1, CCT8, CYB561, ZNF324B, HCN2, AVP, MYO5B, MTFMT, TXNDC11, GFRA1, PSTK, TOP6BL, C1GALT1C1, IPO7, POLR3B, ALPK3, ARHGEF9, CYP26A1, PRC1, UBE2Z, CLUL1, DDX24, TMEM245, PPP1R13B, GPC3, TADA2A, FBXO34, SPRYD3, ISM1, CTU2, NDRG4, TESK1, KLF16, VPS18, NLGN4Y, ZBTB7A, PDZD8, ASMTL, CACNA1C, ZNF626, CRABP1, THUMPD1, GLG1, XPOT, KANSL2, KLF5, GABRB3, DCX, C12orf75, LRRC49, NAA20, SNAPC2, HAS3, SLC32A1, JPT1, ARSL, RDH13, SPNS2, HACD1, GRIA4, TANGO2, YEATS4, G6PD, TRIP11, RAPGEFL1, THY1, RNF6, CMTM1, CDCA5, NUP88, MAGEE1, STXBP6, VRK1, BMS1, VWCE, STMN3, SHISA9, UBFD1, GDPGP1, GRIPAP1, ADAM9, ADAMTS8, SNN, GALNT18, PARD6A, DHX40, MGRN1, UBAP2, ZMYND19, KREMEN1, KLHL13, PEG3, XYLT2, PARPBP, SS18L1, DYRK1A, NPTXR, RET, NUDT14, PPP6R1, SPRYD4, BICD1, CDK17, ZFP91, CEP170B, GNG7, ELAVL3, KCNB1, GNG3, PTPN20, PNCK, ZNF528, IGFBP6, ADRA1D, CNIH2, MAFG, RHNO1, UBQLN1, SORCS1, REXO5, MSL1, CA13, FAM90A1, CIPC, B9D1, GRIK4, NOLC1, CSTF3, NGB, DUSP14, AS3MT, PNMA8A, KISS1R, CRB3, KLHDC2, FAM110A, TDP1, PPP1R37, PGAP3, DOC2A, SSTR2, ZNF554, GLA, TTI1, DGCR2, FLRT2, ARK2N, DUSP3, RALGAPA1, CCDC62, GNPNAT1, MTRFR, GSE1, AP1S2, CARS1, FAHD1, TRPC5, LRRN4CL, ZNF567, CACNA1A, ZNF682, C20orf203, LOC102724594, THAP11, ZNF658, ASPDH, RIMS4, CCDC106, ME3, LTK, TMEM132D, TAB3, NELL1, PNPLA7, KCTD4, ASIC1, TNK1, GALC, TFAM, PDK3, CCDC88C, BRSK1, ZNF707, SPRN, SUSD1, CABLES2, BEX1, FRY, RNASEH2B, IFITM10, GGT7, FOXRED2, FXR2, ZNF181, RAP1GAP2, ZFTA, MZT1, ZNF106, GPHN, DOK6, RCVRN, SOX1, C11orf87, HSPA5, ARHGAP20, PIM2, MAP3K14, GRINA, USP22, CHAMP1, FBXL15, ZNF780B, MEAK7, ZNF749, AMER1, FBXL20, CTSF, CARMIL3, RGS9, WASHC2A, PIP5KL1, RAB40B, ZFP92, STS, ENOX1, FKBP4, NEURL1, ADARB1, TASP1, ANKRD27, RACGAP1, TIMM10B, CD6, AKAP10, LRRC37A, PSMC4, PIP5K1C, IFT38, DCUN1D2, ZFP1, MESP2, DLG3, CHD3, PTCHD1, SPRED1, NETO2, GCH1, NR2E3, GSS, TLNRD1, EFNA2, EFTUD2, IL11, TP53AIP1, PIK3R2, AARS1, SACK1G, YPEL2, CBLN1, CTSD, NUMBL, RILP, FSD1, MMP24, LPCAT4, CDKL5, SPTAN1, ACR, VAMP1, SEMA4G, MAGED2, EIF2AK4, PTMS, KNSTRN, SIRT3, DUOX2, PHKB
Column: elife-70779-fig8-data2.xlsx-Raw_enrichment_results-Unnamed_334
Caption: of the adjusted p-value of each term. See also Figure 8—source data 1 and **Figure 8—source data 2**  Enrichment results of the genes in the consensus module (colored ‘turquoise’)

Genes (348): SMARCD1, CHGA, ZNF829, EFNB3, TSPAN9, SLC30A4, NECAB2, PHYHIPL, TIGD3, GAS6, SLC25A25, KCNMB4, CA9, RSPO4, RSL1D1, GABRA5, SERP2, ADNP, ZSWIM4, ZMYM3, M6PR, FEN1, ARSL, RAB9B, TTC9C, SCARB1, ESRP2, ARHGAP32, SACK1H, RAB3A, PSMC1, MMP24, ATL1, WDR5, BMP4, COL27A1, PRPS2, COCH, PARD6A, CYP2E1, ZNF774, XIAP, POLD3, FBXO31, REXO1, IL11, GSPT2, ALDOC, VPS51, CHRNA7, CHP1, GRIK4, ASB7, MBD1, LDAF1, NOTUM, RPAIN, CELF1, HEATR3, TRPC5, DUSP14, IKBKG, CRIP2, TMEM132D, MOV10L1, ITFG1, MARK2, ZC4H2, PDXK, TSLIG3B, DLG4, GLE1, SMARCA1, CLTCL1, PKD1, UNC45A, SIK2, CABLES2, MPND, RIC8B, CFAP61, PDHA1, STS, LPIN2, MAPKAP1, COG1, ALOX15, CPNE6, INTS6, HDHD2, DDX3Y, ZNRF1, DNAJC5, SHROOM2, PRPF19, WNT10B, ZNF878, ZER1, RASD2, THAP10, TECTA, ARK2C, ZNF430, KL, TOP6BL, SENP8, STIM1, DNMT3B, ACTR5, UTP14A, EDC4, TSPAN19, ARMCX1, RMI1, PHOSPHO1, IGFBP6, MPP3, ASIC1, LRRC37A2, BTBD6, TASP1, OPCML, DIRAS1, GLYR1, FSD1, TDRD12, ZNF324, APAF1, REXO5, TUBB4A, RBP4, SLC29A2, ZNF780B, UBAP1, SLC35A2, F7, CACUL1, NLGN2, HPRT1, CLTC, CAMKK1, USP10, ZFTA, ATP2A3, B4GALT6, PTGES3, ACBD4, RTTN, ZNG1C, BRI3BP, SPAG4, XPNPEP1, LRRC57, RIMBP2, PIM2, DMWD, STARD5, MYG1, DCTN5, NTRK3, KCNN4, RET, HRH3, BRMS1L, WWP1, MRTFB, NUAK1, SYT15B, C10orf95, CASK, WDHD1, REPS2, ADCY9, AMER1, SCAMP5, GRB2, CACNA1B, SLC35F4, PPP1R12C, KBTBD3, TPBGL, ZDHHC24, KLK7, EIF2S1, SCO1, SRXN1, KLF5, TJP3, PSMD13, KLK10, TFE3, GALC, EGLN2, FBXO3, RNASEH2B, FKBP11, HACD3, DKC1, THYN1, GPR179, ADAM32, SPMIP5, DBNDD1, NBEA, CHTF8, NAALAD2, CDH8, TOX2, NOS2, CDC6, NDUFAF5, RAPGEFL1, RASGEF1A, PCBP3, EPN1, RASL10A, CDKL5, CA7, CRTC1, ACE, RPA1, ZNF845, VWCE, BSCL2, CNNM2, CBX6, POLR2E, USP22, ZNF549, NEUROD2, EPN3, BLOC1S3, WDR76, HSPA5, SCAI, GJD2, UBE2S, PHLDA2, PRNP, PABIR1, CACNG1, KCND1, CDT1, PDZD4, ARSG, ARHGAP20, BAHD1, LONP2, PIANP, SLN, NRIP1, MAP3K10, LZTS3, CTR9, UBQLN2, ATRX, STN1, RBM12, GID8, ARG2, BTBD2, HRK, USP47, TRIP11, PSMD3, ZC3H7A, TMEM63C, GRIK1, KCNS1, CELF6, SYP, HTR2C, LANCL3, BCL11B, FRRS1L, PRDM15, POLRMT, B4GALT5, GPR162, ST3GAL2, RNF112, ASAH2B, MROH1, KCNV2, KLHL22, PWWP3A, RANGAP1, CHST15, TMED8, ELFN2, SBNO1, TLCD3B, GBF1, ANO5, UCHL3, IGF1, FXYD7, ZNF749, MACROD2, GGNBP2, TBC1D30, VSTM2B, CTXN1, TDRD9, ITFG2, ZNF215, SEPTIN6, RTL5, DNM1L, XK, SPATA7, STAM, ZNF556, DPP3, CHRNA5, PLCXD1, OTUB2, TNK1, ERICH6B, CRHR1, PIP4P1, RAB22A, USP25, CDK8, PDZD7, ZNF106, CCDC106, LRRC10B, CSNK2A2, PITPNM2, SLX4, CALM3, ASXL3, AHNAK2, PPP4R4, ERCC6, TUBB8, FKBP4, ST8SIA3, CCNA1, CTSD, TOX3, SYT12, INIP, BRSK1, KRT23, TBCD, KCNAB3
Column: elife-70779-fig8-data2.xlsx-Raw_enrichment_results-Unnamed_335
Caption: of the adjusted p-value of each term. See also Figure 8—source data 1 and **Figure 8—source data 2**  Enrichment results of the genes in the consensus module (colored ‘turquoise’)

Genes (348): GNAO1, SYT7, MOAP1, MARK4, PARN, NHS, DDX24, PTRH2, NAPB, EIF3A, SCRT2, CYP46A1, TMEM272, RRM1, NXPH3, FANCF, APBA1, BSPRY, TMEM255A, CDKN3, JPH3, GATD3, BEAN1, WIPF2, LIAT1, SHROOM2, CITED1, CALCOCO1, SIAH3, CSRNP2, TRIM69, NDUFAF5, RBBP7, ZNF512B, CHAMP1, APP, FBXW9, FDXACB1, LINGO3, MATK, NIN, CTIF, ZNF416, GRK2, ZNF57, COL5A1, USP5, INCENP, CCNE1, ATP2A3, REXO1, CBX5, SAMD15, KRT17, DDN, PSMD12, SUPT16H, TUB, ZWINT, UQCC1, FEN1, MAP2K1, CBLN1, WIF1, UTP4, OGDHL, PIGT, SCG5, MAPRE2, UTP14A, GABARAPL1, PJA1, TBC1D8B, OAT, CTXN2, KCNH6, MGAT3, PCNT, EPN1, NR2E3, HEXIM1, SH3KBP1, ARID3C, VAT1L, DET1, LMO7, FGF22, ATP1A3, UBE2S, ZDHHC24, ACAD8, PNMA8C, PRDM10, KCNJ12, ZNF667, MACROD2, SIK2, VMA12, TDP1, EPB41L1, AASDHPPT, GPR162, ARSF, TMEM132A, TFE3, PARP6, SYT12, HAUS2, ST8SIA5, CCDC6, TMEM229B, DDX55, ARMCX5, ARL17A, RTN4RL1, ELAVL1, UBR7, KCND1, DCUN1D2, SEPTIN5, CCDC32, YBX2, INTS6, CHORDC1, HTR2C, STRN3, NRSN2, DDRGK1, TTC9C, SSTR2, ITFG2, THOP1, FBXO22, RAB26, RBM12, XK, SPTAN1, AKAP10, CAPN1, SLK, C17orf107, CBLN2, ZMAT4, PDE4C, ZNF239, MAPT, ABTB3, PPP1R3F, PROSER3, GSPT1, SKIDA1, RSL1D1, FAM156A, DDX28, ANKS1B, TMEM62, TMEM74B, EPB41L4B, GBA2, VPS26B, DYNLT3, NPAS4, NEDD4L, ZNF208, PBX3, PDXP, ARHGAP36, DACT3, GALR2, SLC68A1, SOCS7, CHD3, LGI1, TM2D3, PRIM1, PITPNM3, MAPK8, CCNP, WDR4, SLC25A45, RTL5, SLC9A7, SYCE1, KLF16, DCAF11, ZNF628, PALM3, PKP3, SYNJ1, TUBB8, TUNAR, SMARCD1, EIF4G2, USP25, CBARP, MBTPS1, PARP11, KITLG, USP22, KBTBD4, PSD, EPB41L3, NECAB3, ZNF549, UCHL3, FBXW8, SPATA7, PHKB, SBNO1, SLC25A42, AP1B1, PTGES2, DKK3, GINS3, CTSF, VSIG10L, SLC23A2, ZNF778, TMSB4Y, SLC35F2, POLR3B, QTGAL, GRINA, RAC3, CARS1, HAP1, SMNDC1, CACNG2, SC5D, METTL22, DKC1, ARHGEF9, PI4KA, AGTPBP1, SEC23A, PPP1R16B, TBC1D13, PDHA1, ASMT, SPATA2, PHF20, ASPG, SPINDOC, SLC1A1, CHGA, CORO7, JAG2, FAAP24, HSP90B1, IL34, PSMD3, TEDC1, ATP6AP1, CHRNA3, DHRS13, PIP5K1B, ATP6V1G1, TBC1D3L, RAB37, CACNA1G, HSPA5, PRKCB, BRI3BP, PANX2, RCCD1, ZNF569, MMP17, CALM1, VAPB, PKP2, ADPRM, NBEA, ZCCHC12, ZMYND11, MAPK3, SYT5, EEF1A2, ZNF331, MAPKAP1, DESI1, HCCS, SLC39A6, MPND, CES5A, FITM2, ARF3, MAB21L1, PCSK2, MPP2, EEF2K, ZXDB, RASGEF1A, TBCEL, PIM2, MPP1, WASF3, KLHL35, AACS, SKA1, CHRM1, ZSCAN1, INA, RDH11, IL11, RTF1, KBTBD6, OSGIN2, CRIP2, PGK1, PTPRR, LDAF1, TOMM40, NRIP2, KIAA0513, GABRG3, MCOLN1, TENM1, KNSTRN, SLC9A5, UBE2G1, RCOR2, DHRS11, ALOXE3, ARMH4, THAP11, DACT1, PLA2G15, PDZD8, SFXN3, RASGRP1, ARIH1, PHLDA2, HTR2A, PABIR2, UBXN6, MEX3B, IGLON5, GID8, NGB, CAPRIN1, POLR2A, MAP3K10, FBXO34, CHRDL2, KCNG1, SCX, ERICH6B, MEIS2
Column: elife-70779-fig8-data2.xlsx-Raw_enrichment_results-Unnamed_336
Caption: of the adjusted p-value of each term. See also Figure 8—source data 1 and **Figure 8—source data 2**  Enrichment results of the genes in the consensus module (colored ‘turquoise’)

Genes (348): ZNF239, PBX3, DLGAP4, SMIM10L2B, PNMA8A, TMEM268, SORD, MBD2, BAHD1, TTC7B, HES7, ENO2, SDR9C7, INCENP, GRP, ZMYM3, C20orf202, SORL1, ARMH4, EDC4, CYP2C8, GNG7, CDYL2, PHF20, CSNK2A1, FBXL15, BCAS4, TMEM62, HAS1, IFNAR1, NKX6-3, KBTBD7, GLB1L3, TTC9B, ALG11, MIEF1, CELF6, GOT2, MACROD2, TMED8, KCNJ12, USP27X, CCDC87, DUS1L, RNF157, SC5D, BFSP1, SCYL1, MAP7D2, KCTD17, MEI1, ANKRD13D, ZNF618, KRT222, APLP2, GDPD5, MROH1, ADAMTS5, SSBP4, ZNF671, MARK2, ATP6AP2, DIP2C, PRDM4, SPTBN4, LBHD1, TMEM8B, AHSA1, POU6F1, KAZALD1, PABIR1, RAI2, TRIM9, ZMYND11, PRPS2, UBR7, PGBD4, ZNF365, TSPAN9, TMEM97, UBL4A, PRKCG, LMO1, TMEM223, OTUB1, MPP1, GALNT18, NSF, GSPT1, TSC22D3, VSTM5, RALGPS1, CCNDBP1, TOM1L1, ARSL, ACLY, GRK5, UTP14A, RASGRF1, RIC8A, CALB1, YEATS4, STRN4, PDHX, DRD2, UNC79, BLTP3B, TRHDE, CARS1, AMFR, FAM180B, PRKACA, CFAP410, SLC25A14, P3H3, ZER1, LRFN3, CSRNP2, ARHGDIG, PPP4R4, CRYM, AMER1, ATP7B, DCLK1, CA4, GPRASP1, ZNF77, FMNL1, ULK1, SPNS2, TMEM132C, OLFM1, CAMSAP3, COG1, GRIA3, TMEM121B, GNB1L, GSE1, ITPKA, TMEM186, CDK16, ESRP2, GSTO2, OR13A1, KLHDC4, DUSP5, PARP2, LRRC56, VWCE, MSL1, NEURL4, PTPN3, TMEM200C, ZWILCH, GLT8D2, EPOP, EML1, DLG3, STIM1, CASK, ZNF711, ACTR1A, RAB2B, WNT10B, BMAL1, NKX1-2, HCN4, NKRF, RPGRIP1L, FOSB, SLC7A6, RIMS4, NRIP2, RIC8B, C14orf132, USP12, SUCLA2, NLGN4Y, CDC6, SLC39A6, GUCY1A2, PGRMC1, GRK2, VAC14, LIPG, CAMTA2, NETO1, ACACA, EEF1A2, RHEBL1, PDE1B, SNAP29, PHF24, GCH1, ZSCAN18, NRG4, UBE2D1, TNFRSF11A, MESP1, CCDC106, DDX10, KLF16, SVIP, NIPA2, DNM1, ADAMTS10, BLCAP, GRIPAP1, ARHGAP44, UBE2G1, TSPYL2, MAPKAP1, NPIPA2, PALM, BORCS8, EFL1, DOLK, ZNF628, FADS6, UBXN6, ANKRD27, MOCOS, TTC5, ZNF48, KIF21A, NTN4, CTSF, CACNG3, SOHLH2, SAMD10, STS, THYN1, EDN3, MAP1LC3A, SENP3, COMMD3, CADM1, PLPP6, PABPC1L2B, GNAO1, DNAJA3, IPO4, ANKRD54, HAP1, XRRA1, SH3KBP1, ZSCAN5B, SGSM2, GDPGP1, ZNF681, DNAJC5, RDH12, ATCAY, CACUL1, MRTFB, ATP9A, HSDL1, CALM1, TESC, TLK2, ERCC6, TIGD3, HCCS, NIP7, CCDC92, NUDT10, LRP3, GRIK5, ZFTA, SENP8, AKAIN1, FAM117A, PRC1, MAMDC2, AP4S1, XKR7, CMTM4, CSNK1G2, TRAPPC6B, PSMC1, DENND6B, EIF2S3B, AACS, SCEL, N4BP1, LSM12, TMEM179, FLRT3, PARG, ACOT8, ZNF570, DNAAF9, CASKIN1, PELI3, KCNAB3, SCRT1, KPNA2, FHIP1B, CHIC1, OTUD5, GPR179, GEMIN7, SACK1D, LMO7, CBX5, TIPE1, CCND2, SPRED1, GH1, NLK, PDCD11, GPC3, ZNF551, CHODL, CPNE7, RTBDN, GPR176, PPP1R3F, KIAA0753, GEMIN4, ATP6V0D1, EFNA2, DAPK1, PKNOX1, NUDT14, ARL17A, ARG2, TMSB4Y, EFNB3, FAM110A, RPUSD2, THOC5, CDS2, TEDC1, CDR2, REPS2, EPB41L1, TSPAN7, CDADC1, ZNF615, HDHD2, APBA2, DAAM1, ZNF556, DAGLA, DUT, SEZ6, ZFP28
Column: elife-70779-fig8-data2.xlsx-Raw_enrichment_results-Unnamed_337
Caption: of the adjusted p-value of each term. See also Figure 8—source data 1 and **Figure 8—source data 2**  Enrichment results of the genes in the consensus module (colored ‘turquoise’)

Paper: PMC9005191 (part 37 of 167)
